Paper: PMC13775311
Gene lists read by software from the paper's tables and supplementary files (Rummagene). Names were converted to human gene symbols, whatever the organism studied; row order is not kept.

Column: sj-xlsx-2-bcb-10.1177_11782234261496004.xlsx-Primer_info-Gene
Genes (13): IFIT1, CXCL8, PTPRR, IFI44, ICAM1, ECSCR, MMP1, GAPDH, TNFAIP3, IL33R, IFIT3, H2BC14, EPPK1

Column: sj-xlsx-4-bcb-10.1177_11782234261496004.xlsx-Sheet1-RT_vs_DMSO; sj-xlsx-4-bcb-10.1177_11782234261496004.xlsx-Sheet1-gene_name; sj-xlsx-4-bcb-10.1177_11782234261496004.xlsx-Sheet1-CFI_vs_DMSO; sj-xlsx-4-bcb-10.1177_11782234261496004.xlsx-Sheet1-gene_name_1; sj-xlsx-4-bcb-10.1177_11782234261496004.xlsx-Sheet1-COMBO_vs_DMSO; and 1 more
Genes (113): LRP1, HERC6, LGALS9C, SYNPO, MAP3K7CL, IFIT2, IFIT1, HDAC9, AIF1L, UBL3, CXCL8, TNFAIP3, KITLG, LPXN, CORO2B, ADAMTS6, H2AC14, CSPG4, DUSP10, CCDC190, IFIH1, PTGFR, MAMDC2, KCNQ3, DERPC, VCAN, SERPINB7, ARHGAP24, CASP4, IL2RB, PGM5, IL33R, IFI44, C6orf132, CDA, CD22, CAPN5, PTX3, ECSCR, H1-4, ARRDC3, NDRG1, RELB, TLR4, NGF, SAMD9L, TMEM40, AREG, PTGS2, IL1A, SYT1, SLFN5, IL6ST, SERPINB2, NAV2, INHBA, FN1, CPA4, STYK1, FBN1, CYLD, CDH11, ESM1, ACTG2, H2BC6, H2AC4, H2BC14, LAMC2, TRAF1, LY96, BMPER, GATA6, CASP3, ADAMTS1, ICAM1, OASL, ADGRF5, MMP1, EPPK1, NLRP3, H3C13, SLC28A3, DDX60, LOX, SLAMF7, RGS4, IFIT3, SAMD9, FOSB, PLPPR2, LCP1, C12orf42, CD68, MAOA, IL32, RELN, APOL6, PRLR, TGFA, TFPI2, H4C1, DYSF, ECM1, TGFBI, BIRC3, NRK, PTPRR, NRIP1, H3C10, OPTN, FOS, CMKLR2, F2RL2
